Paper: PMC3960201
Gene lists read by software from the paper's tables and supplementary files (Rummagene). Names were converted to human gene symbols, whatever the organism studied; row order is not kept.

Column: oncotarget-05-0196-s002.xlsx-Table_S1-Unnamed_11
Caption: was observed in 85 (25.4%) patients, and nuclear p65 in 118 (35.2%) of cases (**Supplementary Table S2**)
Genes (12): NUAK2, NFKBIA, CXCL8, ICAM1, CXCL2, CXCL10, TNFAIP3, CSF2, CXCL3, GCNT4, CXCL1, PTX3
